Paper: PMC8251932
Source: Rummagene, which extracts columns of genes from supplementary tables. Genes are given as human symbols even where the study used another organism, and not in the table's order.

Column: AJMG-185-2070-s002.xlsx-Table_S3_Hedgehog_gene_variants-Unnamed_0
Caption: clinical variants. There were no protein coding variants in the maternal PTCH1 (Supplementary Table **S1**)  Supplementary Table S1 Variants in PTCH1 Supplementary Table S2 All variants within the deleted region Supplementary Table S3 Missense and potentially pathogenic mutations in Hedgehog pathway genes Supplementary Table S4 Genes potentially regulated by sequences within the deletion  Click here for additional data file
Genes (20): BMP2 BMP6 BOC CDON DISP1 DISP3 FAT4 GLI1 GLI2 GLI3 IDUA LATS2 LRP2 NPC1 STK36 SUFU TP53 WNT10A WNT16 WNT8B
